Paper: PMC10034127 (part 5 of 19)
Gene lists read by software from the paper's tables and supplementary files (Rummagene). Names were converted to human gene symbols, whatever the organism studied; row order is not kept.

Column: mmc18.xlsx-Sheet1-Unnamed_10
Genes (1919): AAR2, AASS, ABCB8, ABCF3, ABHD13, ABHD15, ABHD2, ABL1, ACADSB, ACAP2, ACAP3, ACBD7, ACLY, ACOX1, ACSF2, ACSS3, ACTN4, ACTR10, ACTR1A, ACVR1C, ACVR2A, ACVR2B, ADAM22, ADAM9, ADAMTS1, ADAMTS12, ADAMTS15, ADAMTSL3, ADCY1, ADCY9, ADH5, ADIPOR2, ADO, AFAP1, AFAP1L1, AFDN, AFF2, AFF3, AFF4, AFG2A, AGAP1, AGO1, AGO4, AGPAT2, AGPAT3, AGPS, AGTPBP1, AHCY, AHR, AIG1, AJUBA, AK6, AKAP10, AKAP11, AKAP12, AKAP19, AKIRIN1, AKR1C1, AKR1C2, AKR7A2, AKT1, AKT2, ALCAM, ALDH16A1, ALDH1A2, ALG1, ALG10, ALG14, ALG2, ALPG, AMIGO1, ANAPC15, ANGPTL2, ANKFY1, ANKRD10, ANKRD13A, ANKRD13C, ANKRD27, ANKRD28, ANKRD33B, ANKRD44, ANKRD52, ANKS6, ANLN, ANO6, ANOS1, ANP32E, ANXA5, ANXA7, AOPEP, AP1AR, AP1S2, AP1S3, AP5M1, APBA1, APBB2, APBB3, APLF, APLP2, APP, APPL1, AR, ARCN1, ARF3, ARFGAP3, ARFGEF1, ARFIP1, ARG2, ARHGAP18, ARHGAP21, ARHGAP29, ARHGAP32, ARHGAP35, ARHGAP5, ARHGEF28, ARHGEF39, ARHGEF40, ARID3A, ARID4A, ARK2C, ARL1, ARL14EP, ARL4A, ARL4C, ARL5B, ARLN, ARMH4, ARPP19, ARRB1, ARRDC4, ARSB, ASB7, ASCC3, ASF1B, ASH1L, ASNSD1, ASRGL1, ATAD5, ATE1, ATF3, ATF6, ATG13, ATG2A, ATL2, ATM, ATP11A, ATP1B3, ATP2A1, ATP2B4, ATP5IF1, ATP5MC3, ATP6V0A1, ATP6V0D1, ATP6V1E1, ATP7B, ATRNL1, ATXN1, ATXN7L1, ATXN7L3B, AUP1, B3GNT5, B4GALT4, B4GALT5, B4GALT6, BACH1, BACH2, BAG2, BAG4, BAIAP2, BASP1, BAZ2B, BCAT1, BCL2, BCL2L13, BCL2L15, BCL7A, BCL7C, BDNF, BDP1, BEND6, BEST1, BHLHE41, BIRC5, BLTP3A, BLTP3B, BMAL2, BNIP2, BNIP3L, BOD1, BOK, BRI3BP, BRIP1, BRIX1, BRMS1L, BRWD1, BTAF1, BTBD1, BTBD2, BTBD3, BTD, BTF3L4, BTG1, BTN2A1, BUD31, C18orf21, C18orf54, C1GALT1, C1orf21, C1orf52, C21orf58, C4orf46, C5orf15, C5orf63, C6orf132, C6orf89, CA8, CABIN1, CACFD1, CACNA1D, CACNA1I, CACUL1, CAD, CALCOCO1, CALCOCO2, CALM1, CANT1, CAPN5, CAPRIN1, CAPS2, CARF, CARHSP1, CARM1, CASD1, CASK, CASP10, CASP2, CBL, CBS, CBX2, CBX5, CBX6, CC2D1B, CCDC117, CCDC127, CCDC149, CCDC30, CCDC32, CCDC43, CCDC50, CCDC59, CCDC71L, CCDC77, CCDC80, CCDC85C, CCDC90B, CCNB1, CCNJL, CCNL1, CCNT1, CCPG1, CCSER2, CD55, CD59, CDC14B, CDC25A, CDC42BPA, CDC42EP1, CDC42EP4, CDCA2, CDCA7, CDH1, CDH6, CDK13, CDK17, CDK19, CDK2, CDKAL1, CDKN1A, CDKN2AIP, CDON, CDS2, CDYL2, CELF1, CELSR2, CENPI, CENPP, CEP104, CEP15, CEP20, CEP68, CERCAM, CERS4, CERS6, CFAP44, CFAP97, CFL2, CGNL1, CHAF1B, CHD6, CHDH, CHFR, CHM, CHP1, CHRM3, CHST14, CHST3, CHTOP, CILP, CIMIP5, CIP2A, CIPC, CISH, CITED2, CKAP4, CLCN5, CLCN6, CLIP2, CLIP4, CLMN, CLN6, CLN8, CLOCK, CLPB, CLSPN, CMBL, CNBP, CNKSR2, CNNM3, CNOT6, CNOT6L, CNOT8, CNP, COBLL1, COG2, COL25A1, COL4A1, COL4A2, COL4A3, COL4A4, COLGALT1, COLGALT2, COMMD2, COPA, COPS2, COPS3, COPS9, COQ9, COX16, COX19, COX20, CPAP, CPE, CPEB3, CPSF4, CPVL, CRBN, CREB3, CREB5, CREG1, CRISPLD2, CROT, CRTC1, CRTC3, CSDE1, CSE1L, CSGALNACT2, CSNK1A1, CSNK1G3, CSNK2A1, CSRNP1, CSTF1, CSTF3, CTBP2, CTBS, CTDSP2, CTIF, CTSC, CTSZ, CUEDC1, CYB561A3, CYB5D2, CYB5R3, CYBC1, CYP2U1, CYRIB, CYTH1, DAAM2, DBNL, DCAF10, DCP2, DCTN4, DCTN5, DCUN1D1, DDHD2, DDI2, DDIAS, DDIT4L, DDR1, DDX31, DDX46, DDX47, DDX51, DENND1A, DENND5A, DERL1, DESI1, DESI2, DFFB, DGCR2, DGKD, DGKH, DGKQ, DHCR24, DHX36, DIAPH2, DIDO1, DIS3, DIS3L2, DLG5, DLX2, DMBX1, DNAAF10, DNAAF9, DNAJA2, DNAJB2, DNAJB4, DNAJC10, DNAJC16, DNAJC2, DNAJC22, DNAJC3, DNAJC6, DNHD1, DNM3, DNMT3A, DOCK11, DOCK3, DOCK6, DOCK7, DPYSL2, DR1, DRC9, DSC3, DSEL, DTNA, DUSP15, DUSP18, DUSP19, DYM, DYNC2LI1, DYRK3, E2F7, EBLN2, EBP, EDA2R, EDEM1, EDEM3, EEF1A1, EEF2K, EFCAB11, EFR3A, EFR3B, EFTUD2, EGFR, EHD1, EHD4, EI24, EIF1, EIF2AK2, EIF3L, EIF3M, EIF4EBP2, EIF5, ELAPOR2, ELF2, ELF3, ELL2, ELMOD2, ELOVL6, ELP2, ELP4, ELP6, EMC1, ENAH, ENSA, ENTPD1, ENTPD7, EOGT, EPB41, EPB41L1, EPB41L4B, EPB41L5, EPG5, EPHA10, EPHA3, EPHA5, EPN3, ERBB4, ERBIN, ERCC2, ERCC6L, ERG28, ERLIN1, ERMP1, ERN1, ERO1A, ERO1B, ERRFI1, ERV3-1, ESCO1, ESR1, ETNK1, ETS1, ETV5, ETV6, EXOC2, EXOC6, EXOSC2, EXPH5, EXT1, EYA3, F11R, FAF1, FAM124A, FAM135A, FAM204A, FAM20A, FAM227A, FAM241A, FAM43A, FAM53B, FANCA, FANCD2, FANCI, FARP1, FARSB, FASTKD2, FASTKD5, FBN1, FBXL18, FBXL20, FBXL3, FBXO25, FBXO31, FBXO45, FBXO9, FCF1, FCHSD2, FDX1, FEM1A, FEM1B, FERMT2, FERMT3, FGD6, FGF2, FHIP2A, FHL2, FICD, FIRRM, FITM2, FKBP1A, FLNA, FLRT3, FLVCR1, FLVCR2, FLYWCH1, FMN1, FN3KRP, FNBP1, FNDC3A, FNDC3B, FNIP1, FOSL2, FOXN3, FOXO3, FOXP1, FOXRED2, FRMD4A, FRRS1L, FRZB, FXN, FYTTD1, FZD3, FZD4, FZD7, G3BP1, GAB1, GALK1, GALNT10, GALNT11, GALNT12, GALNT2, GALNT5, GAPVD1, GAREM1, GARRE1, GBE1, GCFC2, GCLC, GCLM, GCNT2, GCNT3, GDAP2, GDF11, GDPD5, GDPGP1, GEMIN4, GEMIN6, GFI1, GFOD1, GFPT1, GGA2, GIGYF1, GINS1, GINS2, GLIS3, GLRX, GM2A, GMEB2, GNB1L, GNB4, GNE, GNL3L, GNPTG, GOLGA3, GOLM1, GON7, GOSR1, GOSR2, GPBP1, GPC1, GPC6, GPI, GPR75, GPR85, GPRC5A, GRB10, GREB1, GRIA2, GRIA4, GRIN2B, GRK3, GSDMB, GSDME, GSKIP, GSTCD, GTF3C2, GTF3C6, GUCD1, GUCY1A2, GVQW3, GXYLT1, H2BC11, H2BC15, HACD2, HAS2, HAT1, HBS1L, HCFC2, HCN4, HDAC2, HDAC8, HDDC2, HDLBP, HECTD1, HEG1, HELZ, HEPHL1, HERPUD2, HES2, HEXA, HEYL, HIC2, HIF1A, HIF1AN, HIP1, HIPK1, HIPK3, HIVEP1, HIVEP2, HLF, HMBOX1, HMCES, HMGA2, HMGB3, HMX3, HNRNPA3, HNRNPLL, HNRNPU, HOMEZ, HOOK3, HOXB6, HOXD4, HPX, HRK, HS6ST3, HSBP1, HSPA1B, HSPA2, HSPA4L, HSPB1, HSPBAP1, HUNK, HUS1, ICA1L, ICAM1, ID4, IDH1, IER5, IFI44L, IFNAR1, IFRD1, IFT172, IFT20, IFT38, IFT74, IGF2BP2, IGF2R, IGFBP5, IKBIP, IL17RA, IL17REL, IL1RAP, ILF3, ILRUN, IMPACT, IMPG2, INCENP, INHBE, INSIG1, INTS5, IPO11, IQCE, IRF2BP2, IRF5, IRF6, IRGQ, IRS2, ISG20L2, IST1, ITFG1, ITGA3, ITGA4, ITGB1, ITGB1BP1, ITGB6, ITPKC, ITPR1, JADE1, JDP2, JMJD1C, JOSD1, JUN, KAT7, KATNAL1, KBTBD11, KCMF1, KCNJ5, KCTD2, KCTD9, KDM3A, KDM7A, KHNYN, KIAA0753, KIAA1143, KIAA1549, KIAA1958, KIF1A, KIF1B, KIF24, KIF27, KIF3B, KIF3C, KLC1, KLF11, KLF12, KLF13, KLF9, KLHDC3, KLHDC4, KLHDC7B, KLHL14, KLHL24, KLHL28, KLHL29, KLHL5, KLHL7, KLLN, KNL1, KPNA2, KRABD4, KREMEN1, KSR1, KSR2, LAMA4, LATS1, LBHD1, LCORL, LDLR, LDLRAD4, LEMD2, LEPROT, LETM1, LGALS8, LGI2, LGR4, LHFPL2, LHX9, LIFR, LIG3, LIMD1, LIMD2, LIPA, LIPG, LIX1, LLPH, LMAN2L, LMNB2, LNPEP, LONRF2, LONRF3, LPAR2, LPCAT1, LPCAT2, LPIN1, LPP, LRAT, LRIG2, LRIG3, LRP10, LRP8, LRRC3, LRRC41, LRRC59, LRRC8A, LRRN4CL, LSAMP, LSG1, LSS, LTBR, LUC7L3, LYPLA1, LYPLA2, LYRM2, LYRM7, LZTS1, MACC1, MALSU1, MAMDC4, MAN2B2, MAP1B, MAP1LC3B, MAP2K1, MAP2K2, MAP2K6, MAP3K11, MAP3K2, MAP3K20, MAP3K7, MAP3K9, MAP7, MAPK1, MAPK14, MAPK1IP1L, MAPK6, MAPK8, MAPK9, MAPRE2, MARK1, MBD3, MBNL1, MCAT, MCFD2, MCM10, MCM5, MCM6, MCPH1, MDM4, MEAF6, MECOM, MECP2, MED13, MEGF6, MEIOC, MEIS1, MELK, METTL14, METTL16, METTL22, MEX3A, MEX3C, MFAP2, MFF, MFHAS1, MFN1, MFN2, MGRN1, MIB1, MICAL3, MID1, MID2, MIER1, MIGA1, MINPP1, MIS12, MKI67, MKKS, MKLN1, MKNK1, MLEC, MLH1, MMACHC, MMADHC, MME, MMP16, MOAP1, MOB1A, MOB1B, MON2, MORC3, MOSPD2, MOXD1, MPPED2, MR1, MRGBP, MRNIP, MRO, MRPL42, MRPL51, MRPS10, MRPS23, MRPS25, MSANTD4, MSC, MSH2, MSMO1, MSN, MTARC1, MTDH, MTHFD1, MTHFD2, MTMR3, MTMR6, MTMR9, MTO1, MTPAP, MTSS1, MTURN, MUC20, MXD1, MXD3, MXD4, MXI1, MYBL1, MYDGF, MYL9, MYLIP, MYO10, MYO1D, MYO5A, MYO5B, MYO9A, MYORG, MZT1, MZT2A, NAA35, NAA40, NAB1, NACC1, NALCN, NAMPT, NARF, NARS1, NAT10, NBEA, NBEAL1, NCALD, NCAM2, NCK1, NCKAP1, NCOR1, NCR3LG1, NDRG4, NDST1, NDUFAF4, NDUFV3, NEBL, NECAP1, NECTIN3, NEDD9, NEK11, NEK6, NEK9, NEMP1, NEMP2, NEO1, NETO2, NEU3, NF2, NFATC1, NFKBID, NHS, NHSL1, NIBAN1, NIF3L1, NIPAL1, NIT1, NIT2, NKAP, NKD1, NLGN1, NLK, NNT, NOA1, NOC3L, NOL6, NOL9, NOMO2, NOP16, NOP53, NOS1AP, NOTCH2, NOVA1, NPFFR1, NR3C1, NR4A1, NR4A3, NRG1, NRGN, NRIP3, NSD3, NSL1, NTPCR, NUDT4, NUP188, NUP50, NUP62, NUP62CL, NXN, NYNRIN, OAZ2, OCIAD2, OCLN, OCRL, ODF2L, OGDH, OGFOD3, OGG1, OIP5, OMA1, ONECUT2, OPHN1, ORAI2, ORC1, OSBPL10, OSBPL2, OSBPL3, OSBPL6, OSBPL8, OSER1, OSGIN2, OSTM1, OTUD4, P2RY2, PABPC1, PACS1, PAIP1, PAK2, PAK3, PALLD, PALM2AKAP2, PANK3, PAPOLA, PAPOLG, PAPSS2, PAQR5, PARD3B, PARD6B, PATJ, PAWR, PBRM1, PBX1, PCBD2, PCDH1, PCDH10, PCDH11X, PCDHA12, PCDHB13, PCGF3, PCGF5, PCLAF, PCNA, PCNX1, PCSK9, PDE11A, PDE3B, PDE4D, PDE4DIP, PDE6B, PDE6D, PDHX, PDIA3, PDK1, PDK2, PDLIM3, PDS5A, PDS5B, PDSS2, PEAR1, PEDS1, PELI1, PELI2, PER1, PEX10, PEX13, PEX2, PFAS, PFDN6, PFKFB2, PGAM1, PGCKA1, PGK1, PGLS, PGP, PGPEP1, PGR, PGRMC1, PGRMC2, PHB1, PHC3, PHF11, PHF14, PHF3, PHLDA3, PHLDB1, PHLDB2, PHLDB3, PHTF2, PIGO, PIK3C2A, PIK3C2B, PIK3CA, PIK3R1, PIM1, PIN4, PIP4K2A, PIP4P2, PITHD1, PITPNA, PKIA, PLA2G12A, PLA2G4A, PLAT, PLCE1, PLCG2, PLD1, PLEKHA2, PLEKHA3, PLEKHA5, PLEKHB1, PLEKHG4B, PLEKHG5, PLEKHH2, PLEKHJ1, PLEKHM2, PLEKHM3, PLGRKT, PLPP5, PLRG1, PLXDC2, PMAIP1, PMS1, PMVK, PNP, PNPLA8, POFUT1, POFUT2, POFUT3, POGK, POLE, POLI, POLR2G, POLR2M, POLR3B, POLR3H, POM121, POMT2, POPDC1, PPFIA1, PPFIBP1, PPHLN1, PPIF, PPIL2, PPIL4, PPM1A, PPM1B, PPM1E, PPM1H, PPM1K, PPM1L, PPM1M, PPP1CA, PPP1CB, PPP1R12B, PPP1R15B, PPP1R3B, PPP1R9A, PPP2R1A, PPP2R1B, PPP4R3A, PPP4R4, PRADC1, PRDM15, PRDM2, PRICKLE1, PRIM1, PRKAA2, PRKAB1, PRKCH, PRMT2IP, PRMT7, PRNP, PROM1, PROM2, PROSER2, PRPF40A, PRR12, PRR14L, PRR15L, PRR18, PRR29, PRRC1, PRSS23, PRTG, PRXL2B, PSD4, PSMA4, PSMB5, PSME3, PTAR1, PTCD3, PTCHD1, PTDSS2, PTEN, PTGER3, PTGES3, PTK2B, PTPN11, PTPN14, PTPN21, PTPN3, PTPRB, PUM3, PVR, PXDN, PXMP4, PYCR1, PYCR3, PYGO1, PYGO2, PYM1, QKI, QRSL1, R3HDM2, R3HDM4, RAB11FIP5, RAB18, RAB21, RAB27B, RAB2A, RAB36, RAB3B, RAB3GAP1, RAB3IP, RAB6B, RABL3, RABL6, RACGAP1, RAD18, RAD52, RAD54L2, RAI14, RALGPS1, RAN, RANGAP1, RASA3, RASEF, RASGEF1B, RASGRP1, RASSF2, RASSF6, RBAK, RBM12, RBM18, RBM22, RBM24, RBM27, RBM28, RBM38, RBM43, RBM4B, RBMXL1, RBP1, RBSN, RC3H2, RCAN1, RCC1, RCHY1, RCOR3, REEP3, RESF1, REST, REV3L, RFWD3, RFX2, RGS16, RGS3, RHEB, RHOBTB1, RHOBTB2, RHOBTB3, RHOQ, RHOT1, RIC8B, RILPL1, RIMKLA, RIMS3, RIOX2, RIPK2, RIT1, RLIM, RMND5A, RMP64, RNF125, RNF14, RNF150, RNF157, RNF187, RNF2, RNF207, RNF216, RNF24, RNF26, RNF34, RNF41, RNF43, RNMT, RO60, ROBO1, ROR1, RPAP2, RPAP3, RPF2, RPGRIP1L, RPL12, RPL32, RPL37A, RPP40, RPS12, RPS14, RPS15A, RPS20, RPS23, RPS6, RPS6KB1, RREB1, RRM1, RRN3, RRP36, RSF1, RTCA, RTCB, RTL8A, RTRAF, RUNX1T1, RUNX2, RUNX3, RUSC1, RXRA, RXRB, S1PR5, SACK1B, SACK1E, SAMD4A, SAMD5, SAMHD1, SAMTOR, SART3, SATB1, SC5D, SCAI, SCAMP5, SCARA3, SCARB2, SCLY, SCMH1, SCNN1A, SCO1, SCOC, SDCBP2, SDHC, SDK1, SEC24B, SEC31A, SEL1L, SELENON, SEMA3A, SEMA3C, SEMA3D, SEMA4F, SERBP1, SERPINB8, SERPINE2, SETD7, SF3B1, SFT2D2, SFXN2, SFXN5, SGMS2, SGPL1, SGPP2, SH3BGRL3, SH3BP2, SH3BP4, SH3GLB1, SH3KBP1, SH3PXD2A, SH3TC2, SHB, SHCBP1, SHISA5, SHOC2, SIM1, SIN3B, SIPA1L1, SIRAL2, SKA3, SKIC3, SKIL, SKP2, SLBP, SLC12A2, SLC12A8, SLC16A2, SLC16A3, SLC1A5, SLC25A33, SLC25A36, SLC25A37, SLC25A43, SLC25A45, SLC25A46, SLC27A4, SLC29A1, SLC2A13, SLC30A2, SLC35B2, SLC35D1, SLC35F1, SLC35F6, SLC36A1, SLC37A4, SLC39A10, SLC43A2, SLC47A1, SLC48A1, SLC4A10, SLC4A1AP, SLC4A4, SLC4A8, SLC52A3, SLC5A6, SLC66A2, SLC6A15, SLC6A16, SLC6A20, SLC6A9, SLC7A11, SLC7A2, SLC7A6OS, SLC9A7, SLCO5A1, SLFN5, SLIRP, SLITRK5, SLMAP, SMAD2, SMAD9, SMARCA5, SMARCD2, SMC2, SMCHD1, SMCR8, SMIM14, SMIM8, SMPD4, SMPDL3B, SMURF2, SNRPD1, SNRPD3, SNX16, SNX18, SNX2, SNX30, SOCS6, SOD2, SORL1, SOX9, SP110, SP3, SPA17, SPAG1, SPAG9, SPCS3, SPECC1, SPG7, SPIRE2, SPPL3, SPRED1, SPRY4, SPRYD3, SPTB, SPTBN2, SPTLC1, SPTLC2, SPTLC3, SPTY2D1, SREBF2, SREK1, SRI, SRP9, SRPRB, SRSF1, SRSF6, SRSF9, SSBP2, SSH3, SSR3, ST3GAL2, ST8SIA4, STAM2, STAMBP, STAT5A, STC2, STEAP3, STK17A, STK24, STK3, STK32A, STK40, STOM, STRN, STRN3, STS, STX3, STX5, STXBP4, SUCLG2, SUFU, SUGT1, SUMF2, SUPT16H, SUPT7L, SUSD4, SYNCRIP, SYNE1, SYNE3, SYNJ2, SYNJ2BP, SYNM, SYS1, SZRD1, TAB3, TADA2B, TAF1B, TAF1D, TAF9B, TAGLN, TAGLN2, TAPT1, TARDBP, TASOR2, TATDN2, TAX1BP1, TBC1D1, TBC1D19, TBC1D22B, TBC1D24, TBC1D4, TBC1D9, TBL1XR1, TBL2, TBPL1, TCEANC2, TCF12, TCTA, TCTN2, TCTN3, TEAD3, TENT2, TENT4B, TENT5A, TEX9, TFCP2L1, TFDP2, TGIF1, THBS1, THSD4, TIFA, TIMM13, TIMM21, TKT, TLCD2, TLE3, TLK1, TLR2, TLR5, TMCC3, TMED10, TMED7, TMEM106B, TMEM107, TMEM108, TMEM123, TMEM127, TMEM135, TMEM14A, TMEM154, TMEM167A, TMEM168, TMEM170B, TMEM201, TMEM231, TMEM237, TMEM248, TMEM268, TMEM33, TMEM38A, TMEM38B, TMEM39A, TMEM59, TMEM65, TMEM80, TMPRSS2, TMTC1, TMTC3, TMX3, TNFRSF10B, TNFRSF14, TNFSF15, TNIK, TNKS, TNRC6B, TNS1, TNS3, TOB2, TOM1L2, TOMM20, TOR1AIP2, TP73, TPCN1, TPCN2, TPD52, TPD52L1, TPGS2, TPK1, TPM3, TRAF2, TRAM1, TRAPPC13, TRAPPC2B, TRDMT1, TRIM16, TRIM2, TRIM24, TRIM25, TRIM28, TRIM36, TRIM37, TRIM38, TRIM4, TRIM44, TRIM65, TRIM68, TRIOBP, TRIP10, TRIQK, TRMT10A, TRMU, TROAP, TSC1, TSC22D1, TSC22D2, TSKU, TSLIG2, TSPAN14, TSPAN2, TSPAN3, TSPYL1, TSTD2, TTBK2, TTC28, TTC39A, TTC39B, TTC39C, TTF2, TTLL1, TTLL12, TUBB2B, TUBB6, TUBD1, TUFT1, TULP3, TUT4, TWF1, TXLNG, TXNDC15, TXNL1, UBA6, UBE2D3, UBE2E1, UBE2K, UBE2L3, UBE2O, UBE3B, UBE4A, UBFD1, UBOX5, UFL1, UFM1, UGT8, UHMK1, ULK2, UMPS, UNC119B, UNKL, UPF1, UQCC1, USB1, USP1, USP14, USP25, USP31, USP36, USP37, USP39, USP46, USP47, USP49, USP9X, UTP6, UVRAG, VANGL1, VASH2, VASP, VEZT, VLDLR, VPS26C, VPS33A, VPS37A, VPS39, VPS41, VPS50, VPS8, VWA1, VWA7, VWDE, WARS1, WASF2, WBP1L, WDFY2, WDR13, WDR33, WDR45B, WDR55, WDR5B, WDR70, WDR77, WIPF1, WNK3, WNT5B, WNT9A, WSB1, WTAP, WWC1, XKR4, XPNPEP3, XPO5, XRCC3, XRCC5, XRN1, XTBD1, YAP1, YIPF6, YLPM1, YME1L1, YOD1, YPEL5, YWHAB, YWHAZ, YY1, ZBTB10, ZBTB18, ZBTB20, ZBTB21, ZBTB43, ZBTB7A, ZBTB8B, ZC3H6, ZCCHC14, ZCCHC17, ZCCHC7, ZDBF2, ZDHHC17, ZDHHC3, ZFAND1, ZFAND3, ZFAND4, ZFAND6, ZFHX3, ZFP28, ZFP37, ZFP91, ZFR, ZFYVE9, ZIC5, ZMAT3, ZMIZ2, ZMYM2, ZMYM3, ZMYM6, ZMYND8, ZNF100, ZNF107, ZNF117, ZNF134, ZNF146, ZNF148, ZNF157, ZNF185, ZNF189, ZNF211, ZNF234, ZNF263, ZNF273, ZNF274, ZNF275, ZNF277, ZNF28, ZNF317, ZNF326, ZNF331, ZNF333, ZNF346, ZNF37A, ZNF383, ZNF404, ZNF423, ZNF426, ZNF43, ZNF431, ZNF440, ZNF442, ZNF451, ZNF460, ZNF473, ZNF496, ZNF516, ZNF527, ZNF529, ZNF551, ZNF552, ZNF555, ZNF561, ZNF571, ZNF585A, ZNF585B, ZNF587B, ZNF589, ZNF592, ZNF594, ZNF598, ZNF611, ZNF615, ZNF620, ZNF621, ZNF623, ZNF641, ZNF664, ZNF678, ZNF680, ZNF681, ZNF695, ZNF708, ZNF714, ZNF726, ZNF730, ZNF736, ZNF766, ZNF773, ZNF778, ZNF780B, ZNF786, ZNF81, ZNF813, ZNF83, ZNF844, ZNF878, ZNRF3, ZPR1, ZSCAN12, ZSCAN2, ZSCAN30, ZSCAN9, ZSWIM5, ZWINT, ZXDA, ZXDC, ZZEF1

Column: mmc18.xlsx-Sheet1-Unnamed_19
Genes (328): AASS, ACLY, ACOX1, ACTN4, ADAM9, ADO, AGO1, AGPAT2, AK6, AKAP12, AKT1, ANLN, APLP2, APPL1, ARHGAP18, ARHGAP29, ARID3A, ARL1, ARPP19, ASCC3, ATL2, ATP6V0D1, ATP6V1E1, ATP7B, BAG4, BCL2L13, BTBD1, BTBD2, BTF3L4, C1orf52, C6orf132, CAD, CARM1, CASD1, CASP2, CBX5, CELF1, CERCAM, CHAF1B, CHM, CHST14, CHTOP, CIP2A, CKAP4, CLCN5, CLPB, CLSPN, CNBP, CNOT6, COBLL1, COL4A1, COL4A3, COPS3, CPE, CSE1L, CSNK1G3, CSNK2A1, CSTF3, CTSZ, CYP2U1, DDX46, DDX47, DERL1, DESI1, DESI2, DIAPH2, DIS3, DIS3L2, DLG5, DNAJA2, EEF2K, EIF3L, ELAPOR2, ELMOD2, ELP2, ELP4, EMC1, EPB41, EPHA5, ERCC2, ERLIN1, ERO1B, ETV6, EXOSC2, FANCA, FARP1, FARSB, FBXL18, FBXL20, FITM2, FKBP1A, FLVCR1, FYTTD1, GCFC2, GCLC, GINS1, GNB1L, GNL3L, GOLM1, GOSR1, GRB10, GSDME, GSKIP, HAT1, HCFC2, HDAC2, HNRNPU, HOMEZ, HSPA2, HSPB1, IDH1, IFRD1, IGF2BP2, ILRUN, INCENP, IRGQ, KAT7, KIAA0753, KIAA1143, KIF1A, KIF3B, KLC1, KLHL14, KNL1, LDLR, LEPROT, LETM1, LGALS8, LIPA, LPCAT1, LPCAT2, LRRC59, LRRC8A, LSS, LYPLA2, MAP1LC3B, MAPK1, MAPK8, MAPRE2, MARK1, MBD3, MCM6, MFN1, MGRN1, MIS12, MMACHC, MOB1B, MOSPD2, MOXD1, MRPS23, MSMO1, MTHFD2, MTMR6, MYO5A, NAA35, NARF, NARS1, NBEA, NCK1, NCKAP1, NDST1, NF2, NHSL1, NIBAN1, NIT1, NIT2, NKAP, NOL9, NOS1AP, NOTCH2, NR3C1, NRGN, NSD3, NTPCR, OCLN, OCRL, OGDH, OGG1, OMA1, OPHN1, OSBPL2, OSBPL8, OSTM1, PAK2, PALLD, PAPOLA, PAPOLG, PATJ, PBRM1, PCLAF, PCNA, PCSK9, PDS5A, PDS5B, PFDN6, PFKFB2, PHLDA3, PITHD1, PLEKHA2, PLEKHG5, PLRG1, PNP, POLE, POM121, PPIF, PPM1H, PPP2R1A, PPP2R1B, PRADC1, PRIM1, PRMT7, PROM1, PRPF40A, PRR12, PRRC1, PTGES3, PTPN11, PXMP4, PYGO2, R3HDM4, RAB21, RAB2A, RAB3GAP1, RAB3IP, RANGAP1, RCC1, RCOR3, RHEB, RIOX2, RMND5A, RMP64, RNF14, RNF187, RNF34, RPAP3, RPL37A, RPS15A, RPS20, RPS6, RREB1, RRM1, RRP36, SACK1B, SERBP1, SF3B1, SFXN2, SH3BP4, SKA3, SKP2, SLC16A3, SLC1A5, SLC4A1AP, SLC7A6OS, SMARCA5, SMCR8, SMPD4, SMURF2, SNRPD1, SORL1, SPCS3, SPRY4, SPTLC1, SPTLC2, SPTY2D1, SREBF2, SREK1, STAM2, STK3, STX3, STXBP4, SUGT1, TAGLN2, TARDBP, TAX1BP1, TBC1D22B, TBPL1, TIMM13, TMEM167A, TMPRSS2, TMTC1, TMTC3, TMX3, TNFRSF10B, TOM1L2, TPD52L1, TRAF2, TRAPPC13, TRIM4, TSC22D2, TSPAN14, TSPAN2, TSPAN3, TTF2, UBA6, UBE2L3, UBE2O, UBE3B, UFL1, UGT8, UMPS, UQCC1, USP1, USP14, USP36, USP39, USP47, USP9X, UTP6, VANGL1, VASP, VEZT, VPS37A, VPS39, VPS41, WDR45B, WDR55, WNK3, XRN1, YOD1, YWHAZ, ZDHHC17, ZMYM2, ZNF277, ZNF326, ZNF598, ZPR1, ZWINT, ZZEF1

Column: mmc18.xlsx-Sheet1-Unnamed_20
Genes (198): ADCY1, ADCY9, AFAP1L1, AFF4, AHR, AJUBA, AKAP10, AKAP19, ALCAM, ALDH1A2, ANKRD10, ANKRD28, ANOS1, ANXA7, APLF, ARFGAP3, ARHGEF39, ARSB, ASRGL1, ATF3, ATXN1, B3GNT5, BDNF, BEST1, BMAL2, BNIP2, BTAF1, CAPS2, CCDC117, CCDC127, CCDC71L, CCDC77, CDK13, CHST3, CILP, CLMN, CNOT8, COLGALT2, CPAP, CREB3, CREB5, CREG1, CSDE1, CSNK1A1, DDI2, DDX31, DGKH, DNHD1, DSEL, DTNA, DYNC2LI1, EBP, EDEM3, EEF1A1, ENTPD1, EPB41L1, EXOC2, FAM20A, FANCI, FBN1, FBXO45, FERMT3, FLRT3, FMN1, GAB1, GALNT10, GAREM1, GBE1, GDF11, GUCY1A2, HBS1L, HIPK3, HSBP1, IKBIP, IL1RAP, INTS5, IRF5, IRF6, IRS2, ITGB1BP1, ITPR1, JUN, KCMF1, KCTD9, KIF3C, KLHL7, KRABD4, KSR2, LHFPL2, LIMD2, LPP, LRRC41, LRRN4CL, LSAMP, MAP7, MED13, MICAL3, MID1, MIGA1, MRO, MTDH, MYLIP, MYO1D, MZT1, NEBL, NEMP1, NIPAL1, NRIP3, ONECUT2, OSGIN2, PAK3, PELI1, PELI2, PHF11, PIK3C2B, PLEKHM3, PLXDC2, PMS1, POLR3H, POMT2, PPFIA1, PPM1K, PPP1R12B, PRDM15, PRTG, PSME3, PTEN, PTGER3, QKI, R3HDM2, RAD52, RALGPS1, RASA3, RBM12, RBSN, RCHY1, REV3L, RIT1, RNF216, RPGRIP1L, RPS6KB1, RTRAF, SCARA3, SDHC, SDK1, SEC24B, SERPINB8, SIPA1L1, SLC16A2, SLC39A10, SLC4A10, SLC4A4, SLC6A16, SLMAP, SMIM14, SMPDL3B, SPRED1, SRI, SRSF1, STRN3, SUCLG2, SUPT7L, SYNJ2, SYNJ2BP, SYS1, TAF9B, TCEANC2, TCF12, TIFA, TMED10, TPGS2, TPM3, TRIP10, TSC22D1, TWF1, UFM1, USP25, WDR5B, WTAP, YME1L1, YPEL5, ZBTB18, ZBTB20, ZCCHC17, ZDBF2, ZFAND3, ZFAND6, ZFHX3, ZFP28, ZMYM3, ZMYM6, ZMYND8, ZNF275, ZNF346, ZNF615, ZNF623, ZNF813, ZXDA

Column: mmc18.xlsx-Sheet1-Unnamed_21
Genes (54): ABR, AP3D1, AQR, ARPC1A, ASXL1, BRD3, C6orf120, CA13, CDC5L, CMPK1, COA7, CTCF, DOCK9, FOXK1, FYCO1, GPX8, GTF2E1, HYCC2, ILK, KMT2E, KPNA3, LACTB, LANCL1, MPRIP, MRTFB, NOP2, OTUB1, PDIA6, PFKM, PLEKHA1, PNMA8A, PNPO, PRKAR2A, PRKAR2B, PUM2, RAB13, RALGAPB, RBM7, RNF114, RPS6KA4, RSBN1, SLC27A1, SNTB2, SRGAP2, SUN2, TPM1, TRNT1, UBE2G1, UCK2, VAPB, VMA22, VPS26A, WDR82, ZNF618

Column: mmc18.xlsx-Sheet1-Unnamed_22
Genes (46): ANKRD27, ARFGEF1, ARHGAP5, ATXN7L3B, BIRC5, CACUL1, CAPRIN1, CCDC43, CCNT1, CDC42BPA, COQ9, DCUN1D1, DDR1, DHCR24, DOCK7, ERMP1, ERO1A, FAF1, FBXO9, HUS1, LMAN2L, LMNB2, MAP1B, MFN2, MINPP1, MKNK1, MON2, MORC3, MSN, NAMPT, NOVA1, PAPSS2, PHC3, PIK3R1, PRKAB1, RAB18, RAB27B, RAD18, RPS23, RTCA, SH3KBP1, SLC12A2, TBL1XR1, TMEM65, UBE2E1, WDR33

Column: mmc20.xlsx-Sheet1-Unnamed_1; mmc29.xlsx-Sheet1-Unnamed_14
Caption: Table S19. List of proteins significantly altered in abundance in response to miR-671-5p mimic, inhibitor, both (p<0.05), n = 3, related to Figure 15
Genes (1221): AACS, AAMP, AARSD1, ABCD1, ABCE1, ABHD11, ABHD5, ABHD6, ABL2, ABR, ACACA, ACADM, ACADS, ACADSB, ACBD6, ACBD7, ACLY, ACO2, ACOT7, ACOX1, ACSL1, ACSL3, ACSL4, ACTB, ACTR2, ADD1, ADGRG1, ADISSP, ADK, ADO, ADPRS, AFDN, AGK, AGO1, AGPAT2, AGPAT3, AHCYL1, AK4, AK6, AKAP1, AKR7A2, AKT1S1, AKTIP, ALAD, ALDH18A1, ALDH1L2, ALDH3A1, ALDH4A1, ALG11, ALG13, ALKBH5, ANAPC13, ANAPC7, ANKLE2, ANKRD28, ANKRD40, ANKRD52, ANKRD54, ANKS1A, ANP32E, ANXA1, AP1B1, AP1G1, AP1S3, AP2A1, AP2A2, AP2B1, AP4E1, APEH, APOO, APOOL, AQR, ARAP1, ARB2A, ARF1, ARFGEF2, ARHGAP1, ARHGAP18, ARHGAP19, ARHGEF10, ARHGEF40, ARHGEF5, ARID2, ARID3A, ARIH2, ARL2BP, ARL6, ARMC9, ARMCX3, ARSB, ARV1, ARVCF, ASL, ASMTL, ASS1, ASXL1, ATAD3A, ATE1, ATG12, ATG13, ATG16L1, ATG7, ATIC, ATL2, ATOX1, ATP2A2, ATP2C1, ATP5MJ, ATP6AP2, ATP6V1B2, ATP6V1G1, ATP9A, ATXN2, ATXN7L3B, B3GNT2, B4GALT3, BABAM2, BACE2, BAG3, BAG6, BAIAP2L1, BBS1, BCAP31, BCAT2, BCL2L13, BCL7B, BCLAF1, BDH1, BICD2, BIN1, BIRC5, BIRC6, BLOC1S2, BLTP1, BLTP3B, BLVRB, BOD1, BOP1, BRAT1, BRD2, BRD8, BSPRY, BUB3, BUD31, C17orf75, C19orf47, C1GALT1C1, C3orf38, C5orf15, C6orf120, C9orf78, CA2, CACNB3, CALY, CAMKK2, CAMSAP1, CAMSAP2, CAP2, CAPN1, CAPN6, CARHSP1, CASD1, CASP6, CAVIN1, CBFB, CBX1, CBX3, CCAR2, CCDC12, CCDC167, CCDC43, CCDC6, CCDC88C, CCDC91, CCN1, CCNA2, CCNB2, CCND1, CCNDBP1, CCNT1, CCNY, CCT2, CCT4, CCT5, CCT6A, CCT7, CD276, CD46, CD55, CDC34, CDC42EP4, CDC50A, CDC50B, CDCA2, CDCA8, CDH1, CDK16, CDK19, CDK4, CDK5, CDK7, CDR2L, CDT1, CEBPZ, CEP78, CEPT1, CERCAM, CERS4, CGGBP1, CGN, CHCHD3, CHD1L, CHMP1A, CHMP1B, CHMP2B, CHMP3, CHP1, CHST6, CIB1, CIP2A, CISD1, CKAP2, CKAP4, CLDN7, CLIC3, CLPTM1, CLPTM1L, CLPX, CMBL, CMTM4, CNNM3, COL6A1, COL6A2, COMMD7, COMMD9, COPA, COPB2, COPE, COPS7A, COPS7B, COQ8A, CORO7-PAM16, COX15, COX17, COX19, COX5A, CPE, CPEB4, CPNE2, CPSF3, CPT1A, CRABP2, CRADD, CREB1, CRELD2, CROT, CSK, CTBS, CTDSPL2, CUL4A, CUL5, CUTA, CYB5R1, CYBA, CYBC1, CYP51A1, CYRIB, CYTH1, DALRD3, DAPK3, DAZAP1, DBN1, DBR1, DBT, DCAF1, DCAKD, DCDC2, DCLK1, DCP1A, DCUN1D5, DDAH1, DDAH2, DDRGK1, DDX39B, DDX43, DEK, DENND10, DENND2D, DENND6A, DERL2, DGCR2, DHCR24, DHDDS, DHTKD1, DHX33, DIABLO, DIAPH1, DIS3, DLG5, DMRTA2, DNAJC24, DNAJC5, DNTTIP1, DPH2, DPY19L1, DSG2, DTNBP1, DTYMK, DYNC1H1, DYNC1LI1, DYNLL2, E2F4, EAF1, ECD, ECI2, ECPAS, ECT2, EDC3, EDRF1, EEF1AKMT4-ECE2, EEF1D, EEF2, EHBP1L1, EHF, EI24, EIF2B1, EIF2B3, EIF2B4, EIF3J, EIF4EBP1, EIF4ENIF1, EIF4G1, EIF4G2, ELMO2, ELMO3, ELOVL1, ELOVL5, EMC10, ENOPH1, ENOSF1, ENPP4, ENTR1, ENY2, EP300, EP400, EPB41, EPHA2, EPM2AIP1, EPRS1, EPS8L1, ERCC3, ERCC6L, ERI1, ERLIN1, ERLIN2, ERO1B, ESCO2, ESRP1, ESYT1, ESYT2, ETF1, EXD2, EXO1, EXOC1, EXOC5, EXOC7, EXT1, EYA4, FADS1, FAHD2A, FAM234A, FAM32A, FAM8A1, FANCD2, FAR1, FARP1, FASN, FASTKD1, FASTKD5, FBXL18, FBXO4, FCHO2, FDFT1, FEM1B, FEN1, FHIP2A, FHIP2B, FLNB, FLOT1, FMNL2, FNTA, FSCN1, FSTL1, FUBP1, FUOM, FYCO1, FZD1, GAK, GALM, GALNT7, GALT, GATAD2A, GBF1, GCA, GCFC2, GDAP1, GDE1, GFPT2, GFUS, GGA3, GGT1, GINS3, GIT1, GK5, GLDC, GLG1, GLO1, GLT8D1, GMDS, GMEB1, GMPPA, GMPPB, GMPR, GNAI1, GNAQ, GNPNAT1, GOLGA4, GOLGA8O, GOLIM4, GOLPH3, GOSR1, GOT1, GPALPP1, GPAT3, GPAT4, GPRC5C, GPRIN1, GPSM1, GPSM2, GPX1, GRAMD1A, GRAMD4, GRB10, GRHL2, GRK2, GRK6, GSTM3, GSTM4, GTF2E2, GTF3C2, GTPBP3, GYG1, H1-3, HABP4, HACD3, HACL1, HAGH, HAUS2, HCFC1, HCFC2, HDLBP, HEATR5B, HEBP1, HECTD3, HECTD4, HELLS, HELZ, HEMK2, HEXD, HGD, HINT3, HIP1R, HK1, HLTF, HNRNPDL, HOXA7, HPF1, HS2ST1, HS6ST1, HSD17B10, HSD17B12, HSD17B8, HSP90AA1, HSPA8, HSPD1, HTT, HYOU1, IBTK, IDH2, IDH3A, IFIT3, IFT56, IFT88, IKBKB, IL1RAP, IMPACT, INF2, INPP1, INTS7, IPO11, IQCJ-SCHIP1, IRGQ, ISOC1, ISYNA1, ITFG1, ITGB3, ITGB4, ITPR2, ITPR3, ITPRID2, JAG2, JMY, KAT8, KCTD10, KDM1B, KDM3B, KDM4A, KIAA0930, KIF11, KIF1B, KIF1C, KIF2C, KIF3B, KIF5B, KLHL26, KMT2B, KNSTRN, KPNA6, KRTCAP2, KYAT3, L3HYPDH, LAD1, LAMB1, LAMB3, LANCL1, LARS1, LASP1, LCMT1, LENG8, LETM1, LIAT1, LIMA1, LIMCH1, LIN37, LIN52, LIN9, LLGL2, LMAN2L, LMBR1, LMNB2, LPCAT4, LPIN2, LRATD2, LRBA, LRMDA, LRRC1, LRRC20, LRRC8E, LRSAM1, LSM14B, LSM7, LTAP1, LXN, LZIC, M6PR, MAD1L1, MAGED1, MAP1S, MAP2, MAP2K3, MAP3K6, MAP3K7, MAP4K4, MAP4K5, MAP7D1, MAP7D3, MAPK1, MAPK8, MAPK9, MAPKAPK3, MARK3, MAVS, MAX, MBTD1, MCM7, MDN1, ME1, ME2, MED1, MED15, MED17, MED20, MED24, METTL26, MEX3D, MFAP1, MFGE8, MGA, MGAT1, MGRN1, MICAL2, MICALL1, MIF4GD, MIOS, MIPEP, MMAA, MMACHC, MMADHC, MMP14, MNS1, MOCS2, MOGS, MOSPD2, MPP7, MPZL1, MRGBP, MRI1, MRPL1, MRPL12, MRPL16, MRTO4, MSI1, MT-ND2, MTA2, MTHFD2, MTMR1, MTMR3, MTMR6, MVB12A, MYG1, MYO1B, MYO5A, MYO5B, MYO5C, MYO6, NAA10, NAMPT, NAPA, NAPG, NAV2, NCAPH, NCDN, NCK2, NCKAP1, NDE1, NDST1, NDUFA13, NDUFA3, NDUFA5, NDUFA7, NDUFA9, NDUFAF8, NDUFB8, NDUFS1, NDUFS2, NDUFS6, NDUFS7, NECAP1, NECTIN2, NEDD4L, NEDD9, NEK7, NFATC2IP, NFIC, NFKB2, NGLY1, NGRN, NHERF1, NHLRC3, NHSL1, NHSL3, NIPBL, NKIRAS1, NME1-NME2, NMRAL1, NOL12, NOTCH2, NOTCH3, NPM1, NR3C1, NRAS, NRBP1, NRDE2, NT5C3A, NT5DC2, NTHL1, NUBP2, NUF2, NUP210, NUP50, NUP58, NUP88, NUS1, NUTF2, NVL, OCRL, ODC1, OGDHL, OGFOD3, ORC6, OSBPL11, OSTM1, OTUB1, OTUD3, OTUD4, OTUD5, OTUD7B, OXA1L, P3H2, PABIR1, PACS1, PACSIN1, PANK2, PAPOLG, PAPSS2, PAQR3, PAXBP1, PAXX, PCBP1, PCCA, PCDH9, PCID2, PCIF1, PCNA, PCYOX1, PDCD2L, PDCD6, PDLIM5, PDLIM7, PDPK1, PDXDC1, PDXK, PELI2, PEX14, PEX3, PFDN2, PFDN5, PFKL, PFKM, PFKP, PGAP6, PGGT1B, PHC2, PHC3, PHF10, PHLDA2, PHLDB1, PIEZO1, PIGM, PIGS, PIGW, PIMREG, PISD, PKN1, PKP2, PKP3, PLBD2, PLCB1, PLCB3, PLCB4, PLCD3, PLCG1, PLOD3, PLPP2, PLS1, PLSCR3, PLXNB2, PML, PMM2, PNKD, PNMA8A, POFUT2, POGLUT2, POLE, POLE2, POLE3, POLE4, POLR1C, POLR3C, POLRMT, POM121, POMGNT2, POMK, POP4, POP5, PPAT, PPCS, PPIH, PPM1H, PPP1R18, PPP1R1B, PPP1R21, PPP2CB, PPP2R5B, PPP2R5D, PPP5C, PPP6R1, PPP6R2, PPT1, PPWD1, PQBP1, PRKAA1, PRKAB1, PRKCH, PRR11, PRRC2B, PRXL2B, PSMC2, PSMD2, PSMD3, PSME3IP1, PSME4, PTBP2, PTDSS2, PTK2, PTMA, PTMS, PTPA, PTPN1, PTPN9, PTPRF, PTPRJ, PUM1, PYCR1, PYCR2, PYCR3, PYGB, PYGL, PYURF, QPRT, QRSL1, RAB11FIP4, RAB12, RAB18, RAB25, RAB32, RAB34, RAB3A, RAB3B, RAB43, RAB4B, RAB5A, RAB5B, RAB8A, RABGAP1, RABGGTA, RABGGTB, RAC1, RAD21, RALB, RAMP1, RANGAP1, RAP1GAP, RAP1GDS1, RAP2B, RASA3, RASAL2, RAVER2, RBBP6, RBBP8NL, RBCK1, RBM15, RBM27, RDH11, REEP4, RELCH, RETREG2, RETREG3, RFC5, RFK, RFX1, RGS19, RHEB, RHOD, RIGI, RLIG1, RMDN2, RMDN3, RMI1, RNF213, RNGTT, RNPEP, ROBO1, ROMO1, RPA3, RPAP1, RPAP3, RPL22L1, RPL23, RPL38, RPLP0, RPLP2, RPRD1B, RPS19BP1, RPS2, RPS6KA1, RPS6KA5, RPS7, RRM1, RRM2B, RSF1, RSPRY1, RSU1, RUFY1, RXRB, S100A13, SACK1G, SAFB, SALL2, SAR1A, SARAF, SARS1, SCFD1, SCNN1A, SCOC, SCRN2, SCYL2, SDF4, SDSL, SEC16A, SEC23B, SEC24C, SEL1L3, SELENOH, SELENOO, SEMA3B, SERF2, SESN2, SF3A3, SF3B3, SFN, SFXN4, SH2B1, SH3BGRL2, SH3BP5L, SH3GLB2, SH3PXD2B, SHCBP1, SHROOM4, SHTN1, SIN3A, SIN3B, SIX5, SKP2, SLBP, SLC12A4, SLC12A7, SLC1A5, SLC25A15, SLC27A1, SLC27A2, SLC27A6, SLC30A7, SLC30A9, SLC31A1, SLC35A4, SLC35D1, SLC35E1, SLC35F2, SLC38A3, SLC44A2, SLC4A1AP, SLC4A2, SLC67A1, SLC7A5, SLC7A6OS, SLFN5, SLMAP, SLX9, SMAD1, SMARCB1, SMARCC2, SMARCD2, SMARCE1, SMG6, SMIM13, SMNDC1, SMPD4, SMPDL3A, SMYD5, SNX21, SNX24, SNX29, SOX4, SPAST, SPCS2, SPDL1, SPG7, SPINT1, SPPL3, SPRYD4, SPRYD7, SPTBN4, SPTY2D1, SRCAP, SRFBP1, SRM, SRP68, SRRM2, SS18L1, SSB, SSBP1, SSNA1, ST7, STAG2, STAM2, STAP2, STAT1, STAT3, STAT5B, STEEP1, STIP1, STK17B, STRIP1, STX2, STX5, STX8, STXBP2, STXBP3, STXBP6, SUCLG2, SUCO, SUGP2, SUN2, SYNJ1, SYPL1, TAF10, TAF6, TANC1, TATDN1, TBC1D10B, TBC1D13, TBC1D22B, TBC1D2B, TBC1D5, TBCA, TBCE, TBL2, TCF12, TCP1, TDG, TEPSIN, TEX264, TFDP2, TGOLN2, TGS1, THOC2, THUMPD1, TIA1, TIMM10B, TIMM23, TIMM50, TIMP2, TIPRL, TJP2, TJP3, TK1, TLCD4, TLE3, TLN1, TM9SF4, TMC4, TMCC1, TMED10, TMED7, TMEM106C, TMEM115, TMEM147, TMEM165, TMEM214, TMEM39A, TMEM41B, TMEM68, TMEM87B, TMEM9B, TMT1A, TMX2, TMX3, TMX4, TNFRSF12A, TOM1L1, TOM1L2, TOMM34, TOR3A, TOX4, TP53I11, TPM1, TPMT, TPR, TPX2, TRABD, TRAF7, TRAPPC2L, TRAPPC4, TRAPPC5, TRAPPC6B, TRAPPC9, TRIM16, TRIM28, TRMT10A, TRMT10C, TRRAP, TSC1, TSC2, TSC22D4, TSLIG2, TSPAN15, TTC12, TTC19, TTC28, TTL, TTLL12, TUBA1A, TUBB2B, TUBGCP5, TUFM, TUFT1, TVP23B, TWF2, TXLNA, TXN2, TXNDC16, TXNL1, TXNL4B, TYW1, UAP1L1, UBAC1, UBAP1, UBASH3B, UBE2B, UBE2D2, UBE2F, UBE2G2, UBE2H, UBE2J2, UBE2Q1, UBE3A, UBE3B, UBFD1, UBR2, UBR4, UBXN2B, UBXN4, UBXN6, UBXN7, UCKL1, UGDH, UNC119, UNC45A, UPF1, UPF2, UPRT, URB2, USF1, USP30, USP39, USP4, USP46, USP5, USP54, VAC14, VANGL1, VBP1, VPS13A, VPS26A, VPS29, VPS35, VPS37A, VPS45, VPS50, VPS52, VRK1, VTI1A, VWA5A, WASHC3, WBP4, WDHD1, WDR33, WDR37, WDR44, WDR45, WDR73, WDR77, WDR82, WDR89, WFDC2, WFS1, WNK1, WNK3, WRNIP1, WWC2, WWP2, XPO4, XPR1, XTBD1, XXYLT1, YEATS4, YES1, YIPF4, YPEL5, YTHDC1, YWHAG, YY1AP1, ZBTB34, ZBTB40, ZC3H11A, ZC3H13, ZC3H14, ZDHHC3, ZMAT2, ZNF185, ZNF384, ZNF414, ZNF592, ZNF598, ZNF618, ZNF622, ZNF706, ZNF830, ZNHIT3, ZNRF2
